Source: Rummagene, which extracts columns of genes from supplementary tables. Genes are given as human symbols even where the study used another organism, and not in the table's order.

Genes (1169): AAMP, AARS1, AARSD1, ABHD14B, ABHD16B, ABHD17A, ACADVL, ACD, ACO2, ACOT7, ACSF3, ACTB, ACTL8, ACY1, ADAM15, ADAMTS1, ADAMTS16, ADAT3, ADCK2, ADCY3, ADISSP, ADM2, ADRM1, AFG2B, AGPAT1, AGPAT2, AGTRAP, AHCY, AIFM2, AK1, AKNA, AKR1B10, AKR1C1, AKR1C2, AKR7A2, ALDH16A1, ALDH2, ALDH3A1, ALDOA, ALG1, ALG12, ALG3, ALKBH4, ALMS1, ALYREF, AMH, ANAPC11, ANKH, ANKRD13B, ANKRD16, ANKRD39, ANKRD9, ANTKMT, AP1M1, AP2A1, AP2S1, APEH, APEX2, ARAF, ARF5, ARFGAP1, ARFRP1, ARHGAP39, ARHGAP45, ARHGDIA, ARHGEF1, ARHGEF40, ARL2, ARL6IP4, ARMC5, ARSG, ASB13, ASF1B, ASL, ASMTL, ASNS, ASPSCR1, ASS1, ATAD3A, ATAD3B, ATF4, ATP5F1D, ATP5MC1, ATP6V0C, ATP6V0E2, ATP6V1F, ATXN7L2, AURKAIP1, AXL, B3GALT6, B4GALNT1, B4GALT2, B4GALT3, B4GALT7, B9D1, BABAM1, BACC1, BAD, BAIAP2, BANF1, BANP, BAX, BBLN, BCAR1, BCAT2, BCL7C, BCS1L, BDH1, BLM, BLVRB, BOLA3, BOP1, BORCS8, BORCS8-MEF2B, BRAT1, BRMS1, BTBD6, C11orf68, C11orf91, C11orf98, C16orf95, C19orf47, C1orf122, C1orf159, C1orf53, C20orf204, C8orf82, CAMK2N2, CAMTA2, CAPN15, CARD10, CARD19, CARHSP1, CARM1, CASKIN2, CBARP, CBX2, CCDC106, CCDC124, CCDC167, CCDC22, CCDC71, CCDC71L, CCDC85B, CCDC86, CCT7, CD151, CD320, CD81, CD82, CD83, CDC20, CDC34, CDC37, CDC42EP1, CDC42EP2, CDC45, CDCA4, CDH4, CDK4, CDK5R2, CDPF1, CDT1, CEBPB, CENPB, CENPM, CENPS, CENPV, CENPX, CERCAM, CFAP410, CHAC1, CHAF1A, CHCHD5, CHID1, CHLSN, CHMP6, CHPF, CHST12, CHST2, CIAO2B, CIB1, CIRBP, CISD3, CKAP4, CLCF1, CLIP3, CLN6, CLPP, CLUH, CNDP2, CNPPD1, COL18A1, COL4A2, COL6A1, COLGALT1, COMMD4, COMMD5, COMTD1, COPE, COPS7A, COQ4, CORO1B, CORO6, CPTP, CRIP2, CSKMT, CSNK1G2, CSRP1, CTBP1, CTDNEP1, CTNNBL1, CTSZ, CTU1, CTU2, CXXC1, CYBA, CYC1, CYP4F11, DAZAP1, DBNL, DCPS, DCTPP1, DCXR, DDX28, DDX49, DDX51, DDX56, DEAF1, DEDD2, DEXI, DGCR2, DGCR6L, DGKZ, DHODH, DHRS13, DHRS4, DHX30, DNAH5, DNAJB1, DNAJC30, DNAL4, DND1, DNLZ, DNPEP, DNPH1, DPCD, DPF1, DPH1, DPM2, DPM3, DPP7, DRAP1, DRD4, DTYMK, DUS1L, DUS3L, DUSP23, DVL1, DYNC2H1, DYNC2I2, E2F1, E2F4, ECE2, ECI1, ECSIT, EDF1, EEF1AKMT3, EEF1D, EEF1G, EEF2, EEF2KMT, EEFSEC, EFHD2, EGFL7, EHD1, EHMT2, EID2B, EIF3C, EIF3G, EIF4A1, EIF4A3, EIF4EBP1, EIF5A, EIF6, ELAPOR1, ELMO3, ELOB, ELOF1, ELP5, EMC1, EMC6, EMILIN2, EMP3, ENKD1, ENO1, EPHA2, EPHX1, EPN1, EPOP, EPS15L1, ERF, ERI3, ESRRA, ESS2, ETFB, EVA1C, EXOSC4, EXOSC5, EXOSC6, F8A2, FAAP100, FAAP20, FAH, FAM110A, FAM131A, FAM156A, FAM174C, FAM234A, FAM3A, FAM89B, FARSA, FASTK, FBL, FBRSL1, FBXL14, FBXL15, FBXL6, FBXW5, FDX2, FDXR, FGD1, FHOD1, FIBP, FIS1, FIZ1, FJX1, FKBP10, FKBP8, FLII, FLNA, FLYWCH2, FMNL1, FOSL1, FOXC1, FOXQ1, FOXRED2, FPGS, FRS3, FSCN1, FSTL3, FTH1, FTL, FXYD5, FZD2, G0S2, G6PC3, G6PD, GALNT13, GALNT6, GAMT, GAPDH, GAS2L1, GAS6, GCAT, GCDH, GEMIN7, GET3, GFER, GINS2, GIPC1, GLB1L2, GLRX5, GLYCTK, GMEB2, GNAZ, GNB1L, GNB2, GPAA1, GPANK1, GPAT2, GPAT3, GPC1, GPI, GPS1, GPT2, GPX1, GRHPR, GRK2, GRK6, GRWD1, GSDMD, GSR, GSTP1, GSTZ1, GTF3C1, GTF3C2, GTPBP3, GTPBP6, GUK1, H2AC20, H2AX, HACL2, HAGHL, HAUS5, HAUS7, HAX1, HDDC2, HDDC3, HES4, HES6, HGH1, HGS, HINT2, HIVEP3, HLA-B, HMGA1, HNRNPA1L3, HNRNPL, HOXC5, HPCAL1, HPS6, HRAS, HS3ST1, HSD17B10, HSD17B6, HSD17B8, HSPA1A, HSPA1B, HSPA6, HSPBP1, HTRA3, HYPK, IBA57, IDNK, IER5L, IFRD2, IGFBP2, IGFBP4, IGFBP6, IKBKG, IL11, IL15RA, IMP3, IMP4, IMPDH1, INAFM1, INAFM2, INTS1, INTS11, INTS5, IRAK1, IRF2BP1, IRF2BPL, IRX3, ISOC2, ITGA3, ITGB5, ITPA, ITPKA, JDP2, JMJD4, JMJD8, JOSD2, KATNB1, KAZALD1, KCNK2, KCNN4, KCTD17, KEAP1, KHK, KHSRP, KIAA0930, KIAA2013, KIF21B, KIFC3, KLF16, KLF2, KMT5C, KRT81, KRTCAP2, LAGE3, LAMA5, LAMB3, LDOC1, LGALS3BP, LHFPL4, LIG1, LIME1, LMF2, LONP1, LOXL1, LOXL2, LRFN3, LRFN4, LRP4, LRRC26, LRRK1, LRWD1, LSM10, LSM4, LSM6, LSM7, LSR, LTB4R, LY6E, LYL1, LYPLA2, MAD2L2, MAGEA3, MAGOH, MAN1B1, MANEAL, MAP1S, MAP2K2, MAP3K14, MAPK11, MAPKAPK3, MARVELD1, MAZ, MBD3, MBLAC1, MCAT, MCIDAS, MCM2, MCM4, MCM5, MCM7, MCRIP1, MDH2, MEA1, MECR, MED16, MELTF, METRN, MEX3D, MFSD2A, MGAT1, MICOS13, MID1IP1, MIDN, MIER2, MIF, MISP, MLF2, MLST8, MNX1, MOB3A, MOGS, MPDU1, MPST, MRI1, MRM1, MRPL10, MRPL12, MRPL14, MRPL2, MRPL20, MRPL21, MRPL23, MRPL24, MRPL28, MRPL37, MRPL38, MRPL4, MRPL41, MRPL43, MRPL54, MRPL57, MRPS11, MRPS12, MRPS18A, MRPS2, MRPS26, MRPS34, MRTO4, MT1E, MT1X, MT2A, MTA1, MTFP1, MTHFD1L, MTX1, MUTYH, MVB12A, MVB12B, MYBBP1A, MYBL2, MYC, MYG1, MZT2A, MZT2B, NAA10, NAGLU, NAGS, NAXE, NBL1, NCAPH2, NCBP2AS2, NCLN, NCOR2, NCS1, NDUFA11, NDUFA7, NDUFAF8, NDUFS7, NDUFV1, NECAB3, NELFA, NELFB, NFKBIB, NFKBIL1, NHERF2, NHP2, NIBAN2, NKX2-5, NLE1, NME1, NOB1, NOC2L, NOC4L, NOL12, NOL6, NOMO3, NOP53, NOS3, NOSIP, NPDC1, NPM3, NQO1, NQO2, NR2C2AP, NR2F6, NRGN, NRM, NSMCE1, NSUN5, NT5C, NT5DC2, NTHL1, NTMT1, NUBP2, NUCB1, NUDT22, NUMBL, OAF, OBSL1, OCIAD2, ODC1, OGFOD2, OGFOD3, OGFR, ORAI2, OSGIN1, OVCA2, P2RX5, P3H4, P4HB, PACSIN3, PAFAH1B3, PAGR1, PAM16, PANX2, PAQR4, PASK, PAXX, PCBP1, PCGF2, PCIF1, PCK2, PCSK6, PDF, PDGFA, PDLIM2, PDLIM4, PDXP, PELI3, PEMT, PES1, PEX10, PEX14, PEX16, PEX6, PFDN2, PFKL, PFKP, PFN1, PGAM5, PGAP3, PGD, PGLS, PGP, PHB1, PHB2, PHETA1, PHGDH, PHLDA2, PHPT1, PHRF1, PIDD1, PIGQ, PIGT, PIK3R2, PIM3, PIN1, PINX1, PIR, PITPNM1, PITX1, PKMYT1, PKN1, PKP3, PLAU, PLAUR, PLEKHA4, PLEKHF1, PLEKHH3, PLEKHJ1, PLEKHN1, PLP2, PMEPA1, PMF1, PMF1-BGLAP, PNKD, PNPLA2, PNPLA4, POGLUT2, POLD1, POLD2, POLR1G, POLR1H, POLR2E, POLR2L, POLR3H, POLR3K, POLRMT, POP7, PPAN, PPCDC, PPDPF, PPP1CA, PPP1R14B, PPP1R16A, PPP1R35, PPP1R37, PPP2R1A, PPP4C, PPP6R1, PQBP1, PRELID1, PRIM1, PRKAR1B, PRKD2, PRMT1, PRMT6, PROSER2, PRPF19, PRPF31, PRR12, PRR22, PRR7, PSAT1, PSMB10, PSMB9, PSMC3, PSMD8, PSMG3, PSMG4, PTGES2, PTGR1, PTPRCAP, PTRH1, PUS1, PUSL1, PWWP2B, PXMP2, PXYLP1, PYCR1, PYCR2, PYCR3, QDPR, QTRT1, R3HCC1, R3HDM4, RAB11B, RAB1B, RABEP2, RABEPK, RABL6, RAD23A, RALY, RAMP1, RANBP1, RAP1GAP2, RARA, RAVER1, RBM10, RBM15B, RBM38, RBM42, RCC1, RCE1, RECQL4, REX1BD, RFNG, RFXANK, RGS19, RHOG, RHOT2, RHPN1, RIC8A, RIN1, RIN3, RIOX1, RNASEH2A, RNASEH2B, RNF126, RNF25, RNF31, RNH1, RNPEPL1, RPH3AL, RPIA, RPL13, RPL13A, RPL18, RPL18A, RPL22L1, RPL26, RPL28, RPL3, RPL35, RPL8, RPLP0, RPP21, RPP25, RPP25L, RPS16, RPS2, RPS28, RPS5, RPS6KA4, RPS6KB2, RPS9, RPTOR, RPUSD1, RPUSD2, RRP1, RRP12, RRP7A, RRP9, RRS1, RTEL1, RTL8C, RUSC1, RUSF1, RUVBL2, S100A16, SAC3D1, SAFB, SAFB2, SAMD1, SAMD10, SAP25, SART1, SBF1, SBNO2, SCAF1, SCAND1, SCAP, SCARB1, SCRIB, SDC1, SDF2L1, SDHAF1, SDSL, SEL1L3, SEMA6B, SENP3, SERPINE1, SF3A2, SF3B5, SFN, SFXN2, SGTA, SH2B2, SH3GL1, SH3GLB2, SHARPIN, SHB, SHKBP1, SHMT2, SHROOM1, SIAH2, SIGMAR1, SIL1, SIRT6, SKP2, SLC10A3, SLC16A3, SLC1A5, SLC25A10, SLC25A11, SLC25A19, SLC25A22, SLC25A39, SLC25A6, SLC27A4, SLC29A1, SLC2A1, SLC2A4RG, SLC35A4, SLC35B1, SLC35B2, SLC35E4, SLC37A4, SLC39A3, SLC39A4, SLC3A2, SLC43A3, SLC49A3, SLC52A2, SLC66A2, SLC7A5, SLX1A, SLX1B, SLX9, SMIM29, SMPD2, SMPD4, SMYD5, SNAPC2, SNRNP25, SNRPA, SNRPB, SOD3, SORBS3, SOX12, SOX18, SP5, SP6, SPATA2L, SPATA33, SPATC1L, SPC24, SPINDOC, SPNS1, SPRYD3, SPSB2, SPTBN2, SRA1, SRD5A3, SRM, SRXN1, SSBP4, SSNA1, ST3GAL4, ST6GALNAC4, STAP2, STOML1, STOML2, STRADA, STRN4, STX10, STX1A, SURF2, SUV39H1, SWSAP1, SYDE1, SYNGR1, TAB1, TAF10, TAF6L, TALDO1, TARBP2, TBC1D10B, TBCB, TBL3, TBX1, TBXAS1, TCEA2, TCF19, TEAD4, TEDC1, TEDC2, TELO2, TEX264, TFAP4, TFEB, TFF1, TFPT, TGFBR3L, THAP11, THAP4, THAP7, THBD, THEM6, THOC6, THOP1, THTPA, TIGD5, TIMM10, TIMM13, TIMM17B, TIMM44, TIMM50, TIMM8A, TK1, TKFC, TKT, TLCD1, TLNRD1, TMEM106C, TMEM109, TMEM11, TMEM115, TMEM121, TMEM132A, TMEM134, TMEM147, TMEM160, TMEM161A, TMEM177, TMEM200B, TMEM201, TMEM203, TMEM205, TMEM208, TMEM222, TMEM223, TMEM238, TMEM250, TMEM258, TMEM35B, TMEM54, TMEM86B, TMUB1, TNFRSF12A, TOE1, TOMM40, TONSL, TOR2A, TOR3A, TOR4A, TP53I13, TP73, TPGS1, TPRA1, TPRN, TRABD, TRAF4, TRAF7, TRAP1, TRAPPC12, TREX1, TREX2, TRIB3, TRIM16, TRIM28, TRIP6, TRIR, TRMT1, TRMT112, TRMT2A, TRMT61A, TSEN15, TSKU, TSLIG3C, TSPAN4, TSPAN7, TSPO, TSR3, TSSC4, TST, TTLL12, TUBA4A, TUBA8, TUBB3, TUFM, TUSC1, TXN2, TXNRD1, TYMP, TYRO3, U2AF2, UBE2M, UBE2S, UBL4A, UBL5, UBXN11, UBXN6, UCK2, UCN2, UFSP1, UHRF1, UNKL, UPK3BL1, UQCC3, UQCRC1, URM1, USF2, VARS1, VEGFA, VGF, VLDLR, VMA12, VPS25, VPS28, VPS37D, VPS72, VWA1, WDR13, WDR18, WDR24, WDR46, WDR74, WDR90, WIZ, WNT5B, WTIP, WWC1, WWOX, XAB2, XRCC3, XYLT2, YARS1, YDJC, YIF1A, YJU2, ZBTB12, ZBTB45, ZC3H10, ZDHHC12, ZDHHC14, ZDHHC24, ZFAT, ZFPL1, ZGPAT, ZMYND19, ZNF205, ZNF324B, ZNF358, ZNF428, ZNF444, ZNF48, ZNF521, ZNF524, ZNF574, ZNF576, ZNF579, ZNF581, ZNF593, ZNF598, ZNF628, ZNF653, ZNF668, ZNF696, ZNF746, ZNF764, ZNF768, ZNF771, ZNF775, ZNF777, ZNF784, ZNF787, ZNF865, ZNHIT2, ZNRD2, ZYX
Column: 41419_2024_6577_MOESM5_ESM.xlsx-MLN8237_treatment-Unnamed_7

Genes (928): AARD, ABCA3, ABCG1, ABHD17C, ABI1, ABLIM1, ACAA2, ACBD5, ACBD7, ACHE, ACOX2, ACSL4, ACSL6, ACSM3, ACTL8, ACTR5, ACTR6, ADA, ADAM21, ADAMTS1, ADAMTS18, ADGRD1, ADGRE1, ADGRL1, ADGRV1, AGAP5, AIF1L, AIFM1, ALDH16A1, ALDH1L1, ALDH1L2, ALDH6A1, ALG10, ALG13, ALG6, ALKBH2, ALPK2, ALX4, AMH, AMMECR1, AMOT, ANKFN1, ANKRD26, ANP32A, AP3B2, APBA1, APBB1, APOBEC3D, APOL3, ARC, ARFGAP2, ARHGAP11B, ARHGAP20, ARHGAP21, ARHGEF16, ARHGEF19, ARHGEF25, ARHGEF35, ARHGEF4, ARL14EP, ARL5B, ARMCX1, ARMCX2, ARMCX3, ARMCX5, ARMCX5-GPRASP2, ARMCX6, ARRB2, ARRDC4, ASAH1, ASAP1, ASB13, ASNS, ASPHD1, ASRGL1, ASTN1, ATAD2, ATF7, ATG4A, ATG9B, ATP11C, ATP1A3, ATP2A3, ATP6AP1, ATP6V0E2, ATP6V1B2, AURKA, AVEN, AVPR2, B3GNT3, B4GALNT4, BACE2, BATF3, BAZ2B, BBS4, BCAP31, BCORL1, BEGAIN, BEX2, BEX3, BICC1, BIN3, BIRC3, BIRC7, BMAL2, BMI1, BMP1, BOK, BRCC3, BRSK2, BST2, BTBD10, BTG3, C11orf58, C19orf81, C1GALT1C1, C1QL3, C1QTNF2, C20orf96, C21orf91, C2CD4C, C2orf81, C3orf62, C4BPB, CA11, CA13, CA2, CACNB3, CALB2, CALML4, CAMK2N1, CANX, CATSPER1, CCAR2, CCDC15, CCDC180, CCDC88C, CCDC91, CCL2, CCNC, CCNQ, CD33, CD37, CD40, CD83, CD8A, CD99L2, CDH11, CDH19, CDIN1, CDKN1C, CDON, CELF2, CEMIP, CENPI, CEP15, CES4A, CETN2, CFAP58, CHEK2, CHIC1, CHML, CHMP4C, CHMP7, CHRDL1, CHRNA5, CHRNA7, CHST9, CITED4, CLDN3, CLIC2, CNOT7, CNTN1, CNTNAP1, COMMD4, COMMD9, CPNE4, CPS1, CPT1A, CPT1C, CRABP2, CREM, CRIP2, CSAG1, CSE1L, CSF2, CSKMT, CSTA, CSTF2, CTR9, CTRL, CUL2, CUL4B, CXADR, CXCL16, CYB561, CYFIP1, CYP2E1, CYP2J2, CYP4F11, CYRIB, DBNDD2, DBP, DCAF13, DCHS1, DCLK1, DDX18, DEAF1, DENND6A, DEPTOR, DES, DHX58, DIAPH2, DKC1, DLG3, DLG4, DMKN, DMTN, DNAAF11, DNAAF3, DNAJA4, DNAJC12, DNAJC18, DNAJC24, DOC2A, DOCK11, DOCK3, DOK4, DRC8, DRP2, DSCC1, DUSP9, DYNLT2, E2F2, E2F8, EBI3, EDA, EFNB3, EIF2S2, EIF3F, EIF3H, EIF3M, EIF4G2, ELAPOR1, ELF4, EMC4, EMC7, EMD, ENHO, ENO2, ENOX2, ENPP4, ENTPD1, ENTPD4, ENTREP1, EOLA1, EOLA2, EPB41L4A, EPC1, EPHA10, EPHB1, EPRS1, ERGIC2, EXT2, F8, F8A1, FAAH, FABP6, FADS3, FAM174B, FAM199X, FAM217B, FAM241B, FAM50A, FAM91A1, FAN1, FAR1, FAXDC2, FBXO3, FBXO39, FCHO1, FDXACB1, FGD6, FGF13, FGFR1OP2, FHIP2B, FIGNL1, FLNA, FLT3LG, FMR1, FNDC10, FOXA1, FREM2, FUNDC2, FUT1, FXYD6, FZD8, GAA, GABRE, GABRG1, GALNT18, GALNT9, GARIN2, GDI1, GDPD3, GDPGP1, GFM1, GGCT, GIMAP2, GINS2, GJB2, GJB3, GLA, GLB1L2, GLUL, GNB1L, GOLGA8N, GPAT2, GPER1, GPR158, GPRASP1, GPRASP2, GPRASP3, GPRC5A, GPX8, GRAMD1B, GRPEL2, GSTT2, GTF2H1, HAUS7, HCFC1, HDHD5, HELB, HELZ2, HES7, HIRIP3, HIVEP2, HK2, HLA-B, HLA-F, HMGB3, HMMR, HNRNPAB, HNRNPH2, HOOK1, HOPX, HOXC10, HOXC13, HPRT1, HSD17B6, HSFX1, HSPA14, HTATSF1, HTD2, IBA57, ICA1, ICAM1, ICOSLG, IDH3B, IDH3G, IDNK, IDS, IFIH1, IFITM2, IFTAP, IGFBP3, IGSF1, IKBKG, IL13RA1, IL13RA2, IL17RC, IL18R1, IL1B, IL1R1, IL7, IMMP1L, INHBB, INPP5J, INTS10, INTS6L, IPO7, IRAK1, IRAK4, IREB2, IRF7, ISG20, ITGB3BP, JAKMIP2, JPH1, KATNB1, KATNBL1, KAZALD1, KCNAB3, KCNJ15, KCNK9, KCNS3, KCTD15, KDM4D, KIAA0040, KIAA1671, KIN, KIRREL2, KLF13, KLRG1, KRT81, L1CAM, L3MBTL4, LAGE3, LAT2, LCTL, LDHA, LDLRAD4, LGI2, LIMS2, LMO2, LMO3, LONRF1, LONRF3, LOXL3, LPL, LRATD2, LRIG3, LRRC26, LRRC75A, LRRIQ1, LRRK2, LSM11, LSR, LTB, LTBP4, LYPD3, LZTS1, LZTS2, MAGEA2, MAGEA3, MAMLD1, MANEAL, MANSC1, MAP10, MAP3K12, MAP7D3, MAST1, MASTL, MAT1A, MBNL3, MCM10, MCM6, MCTS1, MDFI, MDK, MDP1, MECP2, MECR, MED21, MED28, MEIS2, MEST, METTL1, METTL15, MGAM, MICU3, MINDY3, MINDY4, MMGT1, MORF4L2, MOSPD1, MPP7, MPZL2, MPZL3, MRM3, MRPL13, MRPL17, MRPL22, MRPL39, MRPL58, MRPS35, MSMP, MT-ATP6, MT-CO2, MT-CO3, MT-ND1, MT-ND2, MT-ND3, MT1A, MT1E, MTBP, MTHFD1L, MTHFD2, MTHFS, MTM1, MTMR1, MTMR7, MTPAP, MTUS1, MUC12, MUC15, MUC5AC, MUC5B, MX1, MX2, MYBL2, MYC, MYO19, MYO1D, MYOM2, NAA10, NADK2, NAP1L1, NAT1, NAT10, NBN, NCOA5, NDRG2, NDUFA1, NEGR1, NELFCD, NELL2, NEO1, NES, NFATC2, NFATC4, NFKBIA, NFKBID, NIFK, NIPA2, NKAP, NKRF, NKX3-1, NLRP1, NMI, NMNAT3, NOP14, NOS3, NPDC1, NPL, NPM1, NPR2, NR2F2, NREP, NRIP1, NRTN, NSD1, NSDHL, NSMCE3, NTRK3, NUP62CL, NXT2, NYNRIN, OAS3, OBSCN, OCRL, OSBP2, OTUD6B, OXCT1, OXCT2, P2RX6, P2RY6, PABIR2, PABIR3, PABPC1, PAIP2B, PAN2, PAPPA2, PAPSS2, PARM1, PASD1, PBXIP1, PCBD1, PCDH12, PCDHB11, PCDHGA12, PCK2, PCM1, PCMTD2, PCYOX1L, PDE10A, PDHX, PDLIM2, PDRG1, PDSS1, PEAR1, PELP1, PGBD2, PGRMC1, PHACTR2, PHF10, PHF6, PHGDH, PIGL, PIGU, PIGW, PINX1, PIP4K2C, PKIA, PKP3, PLCB2, PLCH2, PLEKHB1, PLLP, PLPP2, PLS3, PLXDC2, PLXNA3, PLXNB3, PLXNC1, PNPLA2, PODXL2, POLR2K, POLR3B, POLR3D, POTEI, PRDM11, PRIM1, PRKAB2, PRKCQ, PRKN, PRLR, PRMT3, PRPS1, PRTFDC1, PSAT1, PSMA1, PSMB9, PSMD10, PSTPIP2, PTBP2, PTER, PTH1R, PTK2B, PTMA, PTP4A3, PTPRN2, PTPRU, PURA, PUS7L, PYCR1, PYROXD1, R3HCC1, R3HDM2, RAB11FIP4, RAB18, RAB3A, RAB3C, RAB3IL1, RAB3IP, RAB40A, RAB9B, RAD50, RADX, RALB, RAP2C, RAPGEF5, RARS1, RASD1, RASEF, RBAK-RBAKDN, RBIS, RBL1, RBM11, RBM22, RBM41, RBMX, RBMX2, REEP4, REP15, RFX8, RGS16, RHEBL1, RHOJ, RHPN1, RIDA, RIMKLB, RMND1, RMND5A, RNASE4, RNF113A, RNF145, RNFT2, RNH1, ROBO4, ROR1, RPL10, RPL22L1, RPL27A, RPL36A, RPL39, RPL4, RPLP2, RPP14, RPP25, RPP38, RPS13, RPS6KA5, RRM1, RTL8A, RTL8B, RTL8C, RTN1, SAA1, SAAL1, SACK1H, SALL2, SAMHD1, SARM1, SCAMP5, SCARA3, SCARA5, SCN3A, SDSL, SEC11C, SECTM1, SEL1L3, SELL, SEMA3F, SERPINA1, SERPINA5, SERPING1, SEZ6L2, SFXN1, SGPP2, SGSM1, SH2D3A, SH2D4A, SHANK1, SHH, SHMT2, SHPRH, SIGIRR, SIGLEC10, SIL1, SIRPA, SIX3, SKOR1, SLC10A3, SLC16A3, SLC16A7, SLC25A14, SLC25A22, SLC25A32, SLC25A37, SLC25A43, SLC25A53, SLC26A2, SLC36A1, SLC38A1, SLC39A14, SLC43A3, SLC49A3, SLC5A4, SLC68A1, SLC6A9, SLC7A2, SLC7A5, SLC9A2, SLC9A6, SLCO3A1, SLFN13, SLFN5, SLPI, SMIM11, SMPDL3B, SNAPC5, SNRPA1, SNUPN, SORCS2, SORL1, SOX6, SPARC, SPATA6, SPIB, SPTY2D1, SRC, SRCIN1, SRPK3, SRSF6, SRSF8, SSR4, SSRP1, ST3GAL1, ST6GALNAC3, ST6GALNAC4, ST6GALNAC5, ST8SIA5, STAT5A, STAT6, STC1, STEEP1, STK26, STK31, STOML1, SULT1A4, SUSD4, SUV39H2, SVIP, SYNE4, SYNGAP1, SYNGR3, SYPL2, SYT13, SYTL4, TALDO1, TAMALIN, TBC1D30, TBC1D8B, TC2N, TCEAL1, TCEAL4, TCEAL8, TCEAL9, TDG, TECTA, TENM3, TERT, TESC, TET1, TFAP4, TFCP2, TGM1, TGM2, THBD, THBS4, THG1L, THNSL1, THOC2, THOC3, TIGD1, TIMM8A, TLCD3B, TLR1, TLR3, TLR6, TM7SF3, TMBIM4, TMEM121, TMEM121B, TMEM164, TMEM185A, TMEM185B, TMEM63C, TMEM65, TMEM9B, TMPPE, TMSB15B, TNFRSF10A, TNFRSF10B, TNFRSF10C, TNFRSF14, TNFRSF9, TNFSF12-TNFSF13, TNFSF9, TNIP1, TNNT1, TNS1, TNS4, TOX2, TPD52L2, TPH1, TRDMT1, TREX2, TRIM68, TRMT2B, TSPAN6, TUBA4A, TUBB4A, TWF1, UBA7, UBD, UBE2A, UBE2L6, UBL4A, UEVLD, UNC5CL, UPF3B, UTP14A, VAMP7, VASH1, VAV1, VBP1, VDR, VEGFA, VMA21, VPS35L, VPS37A, VSIG10L, VSTM2L, WDR17, WDR44, WDR59, WDR7, WFDC2, WNT10B, WWC1, XIAP, XKR9, XPO7, YME1L1, ZBED3, ZBED5, ZBTB33, ZC4H2, ZCCHC18, ZCWPW1, ZDHHC13, ZDHHC2, ZDHHC21, ZDHHC23, ZDHHC9, ZHX1, ZMYND8, ZNF185, ZNF195, ZNF215, ZNF219, ZNF275, ZNF280C, ZNF408, ZNF425, ZNF449, ZNF467, ZNF512B, ZNF521, ZNF641, ZNF653, ZNF710, ZNF747, ZNF75D, ZNF785, ZNF862
Column: 41419_2024_6577_MOESM5_ESM.xlsx-AURKA_KO_vs_WT-Unnamed_7

Genes (82): ACTL8, ADAMTS1, ALDH16A1, AMH, ASB13, ASNS, ATP6V0E2, CD83, COMMD4, CRIP2, CSKMT, CYP4F11, DEAF1, ELAPOR1, FLNA, GINS2, GLB1L2, GNB1L, GPAT2, HAUS7, HLA-B, HSD17B6, IBA57, IDNK, IKBKG, IRAK1, KATNB1, KAZALD1, KRT81, LAGE3, LRRC26, LSR, MAGEA3, MANEAL, MECR, MT1E, MTHFD1L, MYBL2, MYC, NAA10, NOS3, NPDC1, PCK2, PDLIM2, PHGDH, PINX1, PKP3, PNPLA2, PRIM1, PSAT1, PSMB9, PYCR1, R3HCC1, RHPN1, RNH1, RPL22L1, RPP25, RTL8C, SDSL, SEL1L3, SHMT2, SIL1, SLC10A3, SLC16A3, SLC25A22, SLC43A3, SLC49A3, SLC7A5, ST6GALNAC4, STOML1, TALDO1, TFAP4, THBD, TIMM8A, TMEM121, TREX2, TUBA4A, UBL4A, VEGFA, WWC1, ZNF521, ZNF653
Column: 41419_2024_6577_MOESM6_ESM.xlsx-Sheet1-Unnamed_7

Paper: PMC10960834
